Paper: PMC9925382
Source: Rummagene, which extracts columns of genes from supplementary tables. Genes are given as human symbols even where the study used another organism, and not in the table's order.

Column: 41588_2022_1293_MOESM4_ESM.xlsx-figure_1AB-Gene; 41588_2022_1293_MOESM16_ESM.xlsx-Ours_RNA-Gene; 41588_2022_1293_MOESM3_ESM.xlsx-Table_1_RNA_Diagnostics_n_88-Unnamed_1
Caption: 74 genes that are confirmed by RNA diagnostics7 to disrupt pre-mRNA splicing (Supplementary Table **1**)  Table 1—Variants experimentally verified to disrupt pre-mRNA splicing from our RNA diagnostics program. Table 2—Published variants experimentally verified to disrupt pre-mRNA splicing in patient specimens. Table 3—Published variants experimentally verified to disrupt pre-mRNA splicing using midi-gene assays. Table 4—Primers used for RNA re-analysis
Genes (73): EPG5 POMGNT1 NF1 PIGN CD96 EPHB4 METTL23 GSDME COL6A2 SRPK3 COL4A3 TUBA1A APC SPG11 NEB MSH6 GLI3 ABCA12 CDH23 PYGM ABCB4 STXBP1 COL6A3 CC2D2A TUSC3 FXN CIC CLN5 SLC5A6 MTHFR GYS1 CTNNB1 AHI1 TRPM6 CREBBP HSPG2 FANCA MECOM SETD5 B9D1 ODAD2 COL4A1 LAMP2 MANBA TTN RYR1 GLB1 TNNT3 NEU1 ABCA1 RPL11 OPHN1 NADSYN1 MYH7 UBE3A CHD8 ASNS ATP2B1 FBN1 DMD HSD17B4 ATP1A3 TSC1 ACE DNAH11 VPS13D KCNH2 WDR45 IL11RA EMC1 GAA TRRAP EMD

Column: 41588_2022_1293_MOESM16_ESM.xlsx-Ours_Top4-Gene
Genes (70): IL11RA COL6A2 MSH6 TRRAP NF1 COL4A3 FXN POMGNT1 RYR1 DMD PIGN ABCA12 SETD5 COL6A3 ODAD2 GSDME RPL11 ASNS HSPG2 CHD8 B9D1 GYS1 CREBBP LAMP2 MYH7 TSC1 EMC1 CD96 GLB1 PYGM NEB ABCA1 AHI1 SLC5A6 FANCA NEU1 SPG11 STXBP1 MANBA EPG5 CC2D2A TUBA1A MECOM COL4A1 OPHN1 ABCB4 APC CLN5 ACE TUSC3 SRPK3 NADSYN1 TTN GLI3 GAA CIC EPHB4 MTHFR EMD WDR45 METTL23 TRPM6 ATP2B1 VPS13D TNNT3 DNAH11 HSD17B4 FBN1 UBE3A KCNH2

Column: 41588_2022_1293_MOESM16_ESM.xlsx-ES_RNA-Gene
Genes (35): NIPBL CC2D2A NEB TNNT3 CIC GYS1 CD96 CHD8 CDH23 TTN TRRAP RYR1 ATP1A3 BRCA2 DMD FBN1 COL4A3 MANBA PKD1 RPL13 HSD17B4 COL4A1 NF1 HYDIN ABCA12 ASNS ATP2B1 SLC5A6 EMC1 ARL2BP RPL11 COL6A3 B9D1 POMGNT1 ABCB4

Column: 41588_2022_1293_MOESM16_ESM.xlsx-ES_Top4-Gene
Genes (33): HSD17B4 CC2D2A GYS1 NF1 NIPBL SLC5A6 ASNS RYR1 PKD1 BRCA2 COL4A1 ABCB4 ABCA12 B9D1 EMC1 CIC ARL2BP COL6A3 TTN ATP2B1 TRRAP FBN1 POMGNT1 RPL11 TNNT3 CHD8 CD96 COL4A3 RPL13 DMD MANBA NEB HYDIN

Column: 41588_2022_1293_MOESM3_ESM.xlsx-Table_2_RNA_studies_n_58-Table_2_Published_variants_experimentally_verified_to_disrupt_pre-mRNA_splicing_in_patient_specimens
Genes (26): MYH7 DMD ADAMTSL4 NF1 ARL2BP DICER1 B9D1 BRCA1 COL4A1 ZC4H2 NIPBL RPL13 ENPP1 PRUNE1 BRCA2 MPV17 KCNQ1 LAMP2 AIFM1 AP4M1 SCN5A PKD1 TRIP11 FBN1 CHD2 HYDIN
